Gene lists read by software from the paper's tables and supplementary files (Rummagene). Names were converted to human gene symbols, whatever the organism studied; row order is not kept.

Genes (38): AHR, C10orf105, CALR, CASP6, CHRNB1, COX7A2L, CYTH4, ELK3, FAM168A, FXR1, IFT52, INPP5F, ITGAL, ITPKA, KCTD17, LCMT1, MISO1, MNAT1, NADK2, NEK6, NGLY1, PAK1, PLXNB2, RHOBTB2, RPL15, RPL24, RPL34, SCCPDH, SH3BP2, SH3TC1, SLC25A38, SRC, SREBF2, STAR, STIM2, TAP2, TGIF1, TMPRSS6
Column: CAM4-11-5050-s002.xlsx-Sheet1-Table_S1_Representative_co-expressed_genes_of_HIVEP3_from_LinkedOmics_and_survial_analysis_in_the_TCGA-LAML_cohort
Caption: Meanwhile, top20 co‐expressed genes were listed with Pearson's correlation (Table **S1**)  Table S1  Click here for additional data file

Paper: PMC9761064
